Paper: PMC5048291
Gene lists read by software from the paper's tables and supplementary files (Rummagene). Names were converted to human gene symbols, whatever the organism studied; row order is not kept.

Column: srep34490-s3.xls-Interface_vs_interaction_stat1-Table_S1_Perturbed_interface_vs_Perturbed_Interactions_20_unique_samples
Caption: Supplementary Table S1
Genes (53): SMAD3, MAPK1, PPP6C, ANKRD18B, GNAS, ERBB2, MAP2K7, XPO1, PRSS3, RAC1, SMAD4, JAK2, PPP2R1A, HRAS, GNA11, FGFR2, DNMT3A, FCAR, POLR3B, CTNNB1, CHEK2, TP53, RHOA, PRKACA, DICER1, IDH1, VHL, ALK, FBXW7, EGFR, FGFR3, RAF1, NCKAP1L, NRAS, MAP2K1, PIK3R1, IDH2, ANKRD52, MAP2K4, RXRA, DIS3, SMARCA4, KRAS, SPOP, C6, GNAQ, BRAF, PTEN, AKT1, FLT3, KIT, NOTCH1, PIK3CA

Column: srep34490-s3.xls-Interface_vs_interaction_stat1-Unnamed_1
Caption: Supplementary Table S1
Genes (77): SOS2, NR2E3, DOCK2, DNMT3B, PIK3R2, PPME1, PPP2R2C, NCR1, PPP2R2D, ELOC, RXRB, RGS13, PPP1R13B, SMAD3, FGF1, PIK3CB, YWHAZ, RASA1, RXRA, PIK3R3, RGS3, SMAD2, FYN, FGF2, SFN, PPP2R2B, SMAD5, NR2F6, RARG, YWHAG, PPP2R5C, PIK3CD, NR1I3, YWHAH, BTRC, SMAD9, HLA-A, PIK3R1, FGF10, IDH1, FGF9, GNB2, SMAD1, SNUPN, DOCK1, PPP1R13L, PPARA, FGF7, PTPN7, PPP2R5B, PPARG, NR1I2, PPARD, YWHAB, C5, FBXW11, PPP2R5D, PPP2R5E, SOS1, PAK3, CYFIP1, PLCB3, MAPKAPK2, YWHAQ, YWHAE, PPP2R5A, GNB1, NR2F1, CYFIP2, GNB3, RGS4, DNMT3A, PRKAR2B, TP53BP1, TP53BP2, PRKAR1A, PRKAR1B

Column: srep34490-s3.xls-Interface_vs_interaction_stat2-Table_S1_Perturbed_interface_vs_Perturbed_Interactions_10_unique_samples
Caption: Supplementary Table S1
Genes (166): RRAS2, SMAD4, BMI1, TLR2, MMP25, IDH2, EPHB3, EPHA5, UHRF2, XPO1, DIP2C, CAMKK2, PIK3CA, STX8, OPRK1, PPP6C, RHOJ, ADCY6, HBE1, RXRA, OR6N1, ZBTB16, FGFR1, KDR, NEK10, FLNB, PRKAR1A, GEMIN7, KLF5, DICER1, PDGFRB, PPP2R1A, BAP1, RHEB, IDH1, SOCS3, BRAF, TRIM22, NPY1R, CTNNB1, SPOP, NR2F2, PRKAR1B, TENT2, WDR37, GNA11, LCK, PIK3R1, PRKACA, ERBB4, KRAS, B2M, POLR3B, MAP2K1, CHEK2, PRKAG1, C2, HSPD1, ACVR1, OR6C1, RBBP7, MAP2K7, HRH1, MAX, GNAS, NOTCH1, FGFR2, TGFBR1, FBXW7, NT5C2, SIGLEC7, FLT3, SLIT3, CLEC4E, GPR45, ALPP, F2RL1, SMARCA4, ANKRD18B, OBP2B, ZSCAN32, ELOC, TGFB1I1, EGFR, SMAD3, COL11A1, AZU1, GUCA1C, PRKCA, C6, PRSS3, PIK3R2, BRDT, HSD17B12, RHOA, SNAP23, DDX3X, EXT1, DAPK1, RAP1B, CSNK1A1, ZSCAN5B, TNR, CPS1, DNMT3A, TP53, ZBTB49, VHL, P2RY6, HRAS, ALK, NOTCH3, ANKRD52, CCT3, NCKAP1L, CDH1, BLK, AIFM3, STK39, GNA13, ADAMTS5, GNAQ, CD1C, TBX22, DES, PRSS12, KIT, NR2F6, GNAI2, AKT1, ERBB2, PTEN, DIS3, SETD2, LTF, MSTN, PRSS36, CBL, OTC, LGALS12, ITGA10, ERBB3, TMPRSS9, MME, RAC1, RAF1, HLA-DRB5, GPR15, CXCR2, HTR2A, RPS6KA4, FCAR, STK3, NRAS, CCKBR, FGFR3, MAP2K4, AVPR1B, ACTB, JAK2, HSPA8, FYN, ADAMTS2, NSMAF, MAPK1, EPHB1

Column: srep34490-s3.xls-Interface_vs_interaction_stat2-Unnamed_1
Caption: Supplementary Table S1
Genes (134): HLA-A, PPP2R5E, GNB4, PPP1R13L, MBP, RGS3, SOS2, MTSS1, CFB, PPP1R13B, RGS4, SRC, NR2F6, ZFPM1, PPP2R5C, SMAD9, MAPKAPK2, LMNB1, EPHB1, PRKAR2A, PPP2R5D, TRIM22, DNMT3B, BRDT, WASF2, RGS13, FBLIM1, C5, ADCY6, STX1B, PAK3, COL11A1, YWHAZ, NR1I3, NR2E3, YWHAH, ZBTB16, FST, FBXW11, YWHAB, PIK3R3, EPHB3, FGF1, SMAD1, THRB, GNB1, PRKAR2B, PIK3CD, PLCB3, PPP2R5A, TCP1, SMAD3, PPARD, GSK3B, PPME1, DNMT3A, PRKAR1A, NT5C2, EFNA1, PPARG, RGS14, PPARA, PRKCA, PLCB1, NR2F1, RXRB, CISH, FGF9, NR5A2, GEMIN6, COL5A1, SFN, TP53BP1, SOCS4, FGF7, PIK3CB, YWHAG, ACVR1, BTRC, NR1I2, FGF2, PPP2R2B, NCR1, RING1, COL1A1, PPP2R2C, COL2A1, CYFIP1, LTF, YWHAQ, HBB, RGS2, SOCS2, CYFIP2, ELOC, BAG1, EPHB4, EPHA4, OTC, PTPN7, RARG, SNUPN, IDH1, RGS7, SMAD2, RGS16, EFNA4, EPHA7, PRKAR1B, RGS18, PIK3R1, YWHAE, MME, RXRA, DOCK2, SOCS6, NR5A1, PRKX, PPP2R2D, GNB2, DOCK1, TP53BP2, RASA1, FYN, VAMP8, GNB3, PPP2R5B, SOS1, PIK3R2, FGFR3, FGF10, EFNA5, SMAD5, EFNA2

Column: srep34490-s2.xls-Most_Perturbed_Interfaces-Table_1a_Genes_mediating_most_perturbed_interfaces_in_cancer_20_unique_samples
Caption: Supplementary Table 1a
Genes (53): ANKRD18B, PIK3R1, SMAD4, PTEN, MAP2K4, DNMT3A, EGFR, FCAR, POLR3B, SMARCA4, DIS3, PPP2R1A, PRKACA, NRAS, RAF1, FGFR2, FBXW7, RAC1, RXRA, CTNNB1, FGFR3, GNA11, IDH1, PRSS3, AKT1, HRAS, GNAS, CHEK2, RHOA, ALK, KIT, ERBB2, MAPK1, SPOP, ERBB4, NCKAP1L, BRAF, MAP2K7, JAK2, SMAD3, IDH2, NOTCH1, C6, PIK3CA, VHL, FLT3, KRAS, PPP6C, XPO1, MAP2K1, GNAQ, DICER1, TP53

Column: srep34490-s2.xls-Significant_perturbed_interface-Table_1b_Genes_mediating_most_perturbed_interfaces_in_cancer_10_unique_samples
Caption: Supplementary Table 1a
Genes (163): ZSCAN5B, HSPA8, HRAS, CSNK1A1, BLK, LCK, KLF5, GNA13, KDR, PIK3R2, DAPK1, SMAD3, DDX3X, PIK3CA, ZBTB16, SPOP, PDGFRB, ALPP, PRKAG1, PRKACA, GNAS, MAX, PRSS12, TGFBR1, GNAQ, MAP2K7, HBE1, SNAP23, NOTCH1, TRIM22, DIS3, WDR37, GNAI2, RHOA, STK39, CCT3, FLNB, CXCR2, KIT, FLT3, AIFM3, MAP2K1, CD1C, ADAMTS2, NOTCH3, CLEC4E, FYN, COL11A1, DES, GUCA1C, CDH1, CBL, GPR45, RXRA, TP53, EPHB3, FGFR1, ACVR1, HLA-DRB5, CAMKK2, TMPRSS9, PRSS3, SLIT3, FGFR2, STX8, GEMIN7, BRDT, ALK, SOCS3, ERBB2, MAP2K4, HTR2A, C6, CPS1, STK3, PRKAR1B, MSTN, GPR15, NRAS, TLR2, VHL, RAP1B, MAPK1, HRH1, HSD17B12, CCKBR, LGALS12, LTF, DICER1, DNMT3A, DIP2C, AZU1, ADCY6, NCKAP1L, TENT2, SETD2, RAC1, TBX22, NSMAF, C2, BAP1, PIK3R1, RHOJ, FBXW7, IDH2, ELOC, PPP2R1A, RRAS2, XPO1, ZSCAN32, BRAF, OTC, POLR3B, IDH1, RPS6KA4, NEK10, OBP2B, FCAR, AKT1, SMARCA4, EPHA5, RBBP7, ITGA10, EGFR, OPRK1, ERBB4, OR6N1, CTNNB1, KRAS, P2RY6, BMI1, PTEN, UHRF2, CHEK2, B2M, PRKCA, ZBTB49, MME, JAK2, RHEB, SMAD4, GNA11, AVPR1B, PRKAR1A, F2RL1, NR2F6, NPY1R, EPHB1, TGFB1I1, PPP6C, NR2F2, SIGLEC7, OR6C1, EXT1, MMP25, RAF1, FGFR3, PRSS36, NT5C2, ADAMTS5, ACTB, ANKRD18B, HSPD1

Column: srep34490-s2.xls-Significant_perturbed_interface-Unnamed_1
Caption: Supplementary Table 1a
Genes (36): ZFPM1, FBLIM1, THRB, PIK3CB, BAG1, BRDT, RING1, VAMP8, HBB, CFB, LMNB1, TCP1, STX1B, FGFR3, MBP, ELOC, ADCY6, RGS14, TRIM22, NT5C2, ACVR1, FST, NR2F6, PRKCA, IDH1, PRKX, ZBTB16, LTF, NCR1, GEMIN6, PAK3, MME, SNUPN, OTC, SRC, C5
